Paper: PMC11189775 (part 2 of 2)
Source: Rummagene, which extracts columns of genes from supplementary tables. Genes are given as human symbols even where the study used another organism, and not in the table's order.

Column: BPA-34-e13252-s002.xlsx-ADVANCED_AD-Gene
Genes (323): SDHB, GMPR2, TUBA8, PPME1, PDHA1, MAP1A, DUT, CYCS, NEFL, SEC16A, ISCA2, DNAJC6, SNAP91, SFXN1, COL1A2, PGD, UBQLN2, UCHL1, DCD, ME3, CDK5, ANXA5, TECR, NDUFS3, SCRN1, CAPNS1, CP, KANK2, IDH3G, SLC17A7, LAMA2, AP3S1, PTPRZ1, NSF, ATP6V1A, ATP6V1H, DDAH2, TLN1, ACOT7, RUFY3, ATG4B, DPP7, PACSIN1, TAGLN3, NDUFA13, SAMHD1, SELENBP1, GNAZ, ANKRD29, HK1, CNBP, INA, UBXN4, PAK1, AGRN, ISYNA1, NPTXR, MDH2, NID1, HP, NCDN, SH3GLB2, IDH3B, PIP4K2C, SERPINB9, YWHAG, EPN1, EML2, AK1, CRAT, HAPLN2, ANXA11, CNN3, LAMB2, NDUFB11, NDUFV1, COL6A1, ARPC1A, MAPRE1, PRDX1, IRGQ, CDC42EP4, PTGES2, GLS, PFKP, MAP2, COX6B1, CLIC1, ROCK1, CNTN2, L1CAM, SORBS1, GSTP1, CAMK2G, TPT1, SYT1, DNM1L, EHD3, SFXN3, MFGE8, SNCG, SLC1A2, LIPE, ATP6V1D, TUBB, BCAN, PIP4K2B, TUBA4A, SAFB, PRCP, APOH, TPPP, PDXP, OLFML1, ADGRL1, CAP2, ANXA4, DDOST, SNCA, DCN, HPCAL4, ITPA, NUDT5, ATP1A3, LGALS3, SYNPO2, FLNB, RHOC, ATP6V0D1, FN1, NDUFA11, TAGLN2, ICAM5, SERPINB6, CTSH, AP2A1, TNR, CSRP1, LAMA1, GPSM1, ITIH1, STX1A, DNM1, RAD23B, IDH2, OPLAH, DDX17, COTL1, VIM, NEBL, NDUFB4, HPRT1, PDLIM5, RAB2A, ESD, GATM, TKT, CGNL1, SYN1, SLC25A5, SH3GLB1, HNMT, COX7A2, PDHB, RELA, SERPINB1, FABP7, SLC25A12, ABLIM1, TUBB3, NIPSNAP1, APCS, PALLD, SNTB1, SORD, UBXN6, ACSF2, OXCT1, ANXA2, TUBB4A, PGM2, MYL6, LGALS3BP, NEFM, CAMK2D, TOM1L2, ZYX, EEF1A2, GYG1, MATN2, VCAN, LGALS1, ITGB1, FXYD6, BLVRB, CROCC, CNTN1, NUDC, LTA4H, AK5, PDLIM3, RSU1, GJA1, UBE2M, AP2A2, PGM2L1, SPR, GFAP, SAA1, GDAP1, AKR1C1, TACC1, ALDH16A1, CPNE1, FGF1, CSNK2A1, PSMD14, NAPB, PRKACB, IGSF8, CAMK2A, VPS18, ALDH9A1, DPYSL5, UQCRH, DAGLA, PCMT1, PIN1, USP47, SGIP1, BASP1, ASMTL, LMNB1, CAMK2B, EPB41L3, PLIN3, MAG, NDUFA5, CLTB, SYNGAP1, AMPH, NDRG4, BKGD, GAP43, ILK, ICAM1, BAIAP2, NDUFV2, PLCXD3, GNG2, PLCB1, GOT1, SH3GL2, HSPA12A, CTNND2, ALAD, SYP, PTGR2, ADD2, RAB3A, SRSF1, NAMPT, ADAR, PDE2A, SLC2A3, RTN4, ADH5, ATP1B1, VSNL1, DNM3, HSPB8, CRIP2, ANXA1, LMNA, SLC25A22, FAH, MSN, CAPZB, PRKAR2B, CNRIP1, BCR, ATP1A1, SOD2, DSP, OGT, KIF3A, AP2B1, BCAT1, IDH3A, COL12A1, DPYSL4, STXBP1, NDUFB8, COXFA4, TUBB6, AP3B2, GNAO1, C4BPA, LMNB2, S100A11, ATP6V1B2, SHTN1, CTTN, CDH13, CRYM, NDUFS1, PKM, MLC1, HSPB1, STX1B, CD44, KIF2A, LCP1, C12orf57, DMTN, NQO2, BPNT1, CNTNAP1, CARNS1, EPHX1, UQCRC2, FLNA, LANCL2

Column: BPA-34-e13252-s004.xlsx-EARLY_DEGS-Gene
Genes (35): RAC1, RPS2, CSRP1, CD9, COL1A2, LCP1, MYH11, SLC44A1, COL6A1, NF1, TGM2, SLC25A1, ADAR, CDC42EP4, ZYX, RHOC, RPL12, PPP1R1B, HNMT, LMNA, S100A11, LRRC57, ARL2, CRIP2, CD81, RAB8A, GJA1, RPS27L, PTBP1, LIPE, ENPP6, PPA2, SRP14, COL18A1, NID2

Column: BPA-34-e13252-s004.xlsx-Abeta_CORR-Gene
Genes (31): CPT2, PPA2, CD9, ITGA5, NF1, RHOC, RPL12, SORBS1, CDC42EP4, GLIPR2, ANXA4, LCP1, GJA1, ADAR, CRIP2, AP2M1, RAB8A, COL1A2, RPS2, VTN, S100A11, TGM2, ACTN4, CD81, RPS27L, CSRP1, SLC44A1, PTBP1, CNN3, ENPP6, MYH9

Column: BPA-34-e13252-s004.xlsx-Tau_CORR-Gene
Genes (21): RAB8A, RPS2, RPS27L, PTBP1, NF1, F13A1, S100A11, ADAR, GLIPR2, COL4A2, LASP1, CNN3, SRP14, ANXA4, RPL12, LCP1, NLN, CD9, TGM2, RHOC, PDLIM3

Column: BPA-34-e13252-s004.xlsx-Abeta_or_Tau_CORR-Gene
Genes (50): SLC44A1, COL4A2, RPL12, GNPDA1, LASP1, ANKMY2, NF1, F13A1, LCP1, RPS27L, NDUFC2, RAB8A, OAT, ACTN4, ADAR, NLN, ITGA5, CSRP1, RPS2, ANXA4, SGTA, AP2M1, CD9, COL1A2, TGM2, CPT2, S100A11, SORBS1, CYCS, CD81, PPT1, GJA1, PPA2, PDLIM3, QPRT, CRIP2, TRIM3, UCHL3, TPP2, CDC42EP4, VTN, SRP14, RHOC, CNN3, ENPP6, PCMT1, MYH9, COPB2, GLIPR2, PTBP1

Column: BPA-34-e13252-s004.xlsx-Abeta_plaques-AK5
Genes (63): CDC42EP4, CYCS, SPTBN2, UCHL3, HNMT, KRT1, SRSF7, NEBL, PPT1, TBCD, RAB7A, ACTN2, COL4A2, BDH1, MAPK8IP3, FLNA, GJA1, CANX, RPS2, TUBB3, CD9, VAT1L, ERC2, TRIM3, TGM2, VTN, SGTA, LCP1, PSMD8, TPP2, GNG12, ANXA4, MYH9, GNPDA1, RPL12, PPP1R1B, S100A11, ARL2, LASP1, TUBB, AP2M1, CSRP1, COL1A2, SORBS1, FN1, ACTN4, GNL1, LRRC40, CNN3, TAGLN, GLIPR2, COL18A1, ENPP6, COL6A1, OXCT1, LARS2, TINAGL1, MAP4, PCMT1, LMNA, AGRN, RPL7, CRIP2

Column: BPA-34-e13252-s004.xlsx-OB_PROT_BRAAK_I-II-TXNDC17
Genes (109): XRCC5, CTTN, TJP1, EFTUD2, CUL3, USP7, FABP5, TOMM70, SDR39U1, PALM, CMBL, S100B, PHPT1, VPS26B, COPS4, KPNA3, RPS7, MYADM, CAPN2, SF3B3, DNPH1, DMXL2, ARHGEF7, TRIO, DBT, KYAT3, FARP1, DMD, DHX9, TNIK, COTL1, PSMB5, DDX1, MSN, PHGDH, SUCLG1, HNMT, STXBP1, SERPINH1, EPHX2, SMAP1, AP3D1, PSMF1, STMN1, PRXL2A, CDH2, JUP, YES1, LRPPRC, EIF3B, L1CAM, CLASP2, COX5A, DCXR, SEC13, ERC1, AP2S1, SF3B2, SCRIB, ESD, MMUT, MYH11, ERLIN2, PLEC, RDX, NOS1, NSF, TPT1, CSDE1, UFL1, APOO, CAPN5, RAB35, EFHD2, APOE, CD9, CLIC4, MYO5A, LHPP, DYNC1LI2, CD81, TBC1D9B, LYPLA2, TNPO1, SNAP25, DYNC1I1, PSMD12, HEPACAM, FGB, PON2, CPNE1, PSAT1, VIM, INPP1, IGSF8, SORCS2, ITGB4, PTPRA, EZR, SSBP1, COMT, PPP1R1B, HNRNPU, CD38, ANXA4, ACADS, ALAD, EEF1A1, TNC

Column: BPA-34-e13252-s004.xlsx-OB_and_OT_PROT_AD_I-II-LRPPRC
Genes (208): PTPRA, C1R, SERPINH1, TJP1, CPPED1, AK5, COTL1, LPP, EPHX2, SF3B2, FGB, GJA1, COL6A1, PCK2, FARP1, DHX9, ERC1, SGTA, AGRN, TGM2, CRIP2, CMBL, CNN3, SMAP1, ALAD, UFL1, RPS2, GLIPR2, PHPT1, LCP1, JUP, CDC42EP4, NDUFC2, PCMT1, TRIO, EXOC3, AKR7A3, YES1, COPB2, TOMM70, PSMD8, ADAR, USP7, SPTBN2, PSMD12, ERLIN2, COX5A, COL1A2, DBT, MYH9, PARP1, STMN1, SORBS1, AP2M1, TUBB3, COL18A1, NSF, NF1, TRIM3, SEC13, CDH2, LARS2, ITGB4, BDH1, PSMB4, GNPDA1, LHPP, QPRT, FLNA, OAT, TBC1D9B, NEBL, HNRNPU, COMT, CAPN2, PLEC, MAPK8IP3, SSBP1, SRSF2, DCXR, UCHL3, GNL1, LRRC40, DYNC1I1, ZYX, CPT2, GART, DDX1, ACADS, TAGLN, AP2S1, RAB35, TPT1, RPS27L, ERC2, VPS26B, PPT1, SRSF7, ARL2, KYAT3, COPS4, RPL7, VTN, FN1, CUL3, HDLBP, INPP1, NID2, MSN, TNPO1, TUBB, EEF1A1, SDR39U1, AP3D1, CD38, FABP5, CLASP2, TINAGL1, TBCD, PPA2, RAB7A, ANKMY2, MAP4, KRT1, MYO5A, KPNA3, DYNC1LI2, SCRIB, CSDE1, SF3B3, PON2, CANX, PDLIM3, PTBP1, PSMB5, COL4A2, ENPP6, ITGA5, SUCLG1, ALDH16A1, AASS, SAFB, XRCC5, PSAT1, LIPE, RPS7, STXBP1, GNG12, NLN, VIM, CTTN, LYPLA2, RPL12, DNPH1, CLIC4, EIF4A3, SRP14, HEPACAM, RAC1, DMD, TNIK, LMNA, TNC, RDX, PPP1R12A, CPNE1, EFTUD2, ESD, VAT1L, PRXL2A, PHGDH, SORCS2, EFHD2, OXCT1, EZR, GAPVD1, RHOC, MMUT, EIF3B, TPP2, DIAPH1, SLC25A1, SNAP25, LRRC57, CYCS, DMXL2, PSMF1, CSRP1, S100B, PALM, EHD2, NOS1, PKN1, ACTN2, L1CAM, IGSF8, S100A11, APOO, F13A1, ACTN4, MYADM, TXNDC17, CAPN5, APOE, ARHGEF7, SLC44A1, RAB8A, LASP1

Column: BPA-34-e13252-s004.xlsx-EC_BRAAK_I-II-HNRNPLL
Genes (56): GGA1, ACOT1, ACSS1, PHF24, PTPRF, MFN2, ELOB, SNCB, SF3B2, CIRBP, MOG, CLPP, ACTN2, TAGLN2, AGRN, CACNA2D1, RHEB, PIP4K2C, WDR13, PSMB9, NDUFA2, ANKMY2, PDE1B, FGB, FGG, ATL3, SRSF7, CNTN2, NDRG1, TBCC, CMAS, GBA1, CYB5R2, WDR77, AP2S1, C2CD5, HDHD3, SEC16A, SEH1L, RPS2, PRKAA1, PPFIA2, MAP6D1, FGA, SERPINF1, SAA1, HDLBP, PLP1, RPS3A, SYNM, ACTC1, ATP5F1C, RABL6, GSTM3, CPPED1, TTLL12

Column: BPA-34-e13252-s004.xlsx-HC_BRAAK_I-II-LRP1
Genes (87): SCYL2, SNAP91, CDH13, GNAZ, ABI2, FLNA, SH3GL2, AHNAK, LETM1, PSAT1, EXOC3, MAPT, GRIK4, PGM2L1, RIMS1, FHL1, GSTM3, RTN1, ICAM5, TIMM44, AP2A1, TAGLN3, GRIA2, NCKAP1, TUBB3, PRNP, SCG2, COPS4, LANCL1, PADI2, NSF, CAMK2A, MTCH1, ATP6V1C1, TUBAL3, CACNA2D1, HSPB1, TARS1, CTSD, STX1B, PAFAH1B3, AP1G1, ITGAV, GFAP, PBXIP1, AP3D1, CBR1, GNAI1, PACSIN1, PPIA, PRKAR2B, CYTH3, AP2B1, PSMD12, DTNA, THY1, KCNAB2, TUBB4B, BRK1, PPP2R1A, ADD1, MAP2K4, RAB3D, GLUD1, PSMF1, DPP6, NDRG4, MTDH, TWF2, MAOB, TUBB, ARFGEF3, RAB1B, GNAO1, ACTN1, ACTR3B, ARPC3, ALDH7A1, GATD3, AMPH, HSPH1, PLEC, NDUFB9, VPS35, CNDP2, CADM1, G3BP2

Column: BPA-34-e13252-s004.xlsx-olfactory_neurospheR_MCI_vs_HC-CEL
Genes (202): STARD5, ARHGEF33, PPHLN1, RGS5, SPTB, FMO4, SLC38A5, PEX6, ADAMTS2, APBA2, TLCD5, GBP4, CRYBG1, AP1S3, LRRC49, C1QTNF1, NPIPB5, CPXM2, MAP2, OBSCN, HUNK, H4C16, TMEM53, NEK11, MAP4K4, PAK4, PER3, AKAP12, IFT38, CORO6, LUZP2, R3HCC1, CTSL, TMT1A, PCDHGB5, DUSP10, C3orf70, SLC2A14, TMEM116, ATRX, PIGT, RGL1, FMN2, TTYH2, KCNN4, SERTAD3, AGAP1, JUN, EOGT, MUS81, HEXIM2, GCNT2, TMEM204, ZNF7, ZFP37, CCDC74A, TRIM17, HS3ST3A1, FAM124A, PDGFC, RIN1, TECPR1, ENPP1, PBX3, TMUB2, ID4, YLPM1, ERN1, FHOD3, GNAO1, ZEB1, TMEM158, TNFRSF11B, L3HYPDH, DOK1, ANO3, LRRC7, GM2A, PDLIM5, ANPEP, AP1G2, RNF167, PTPN4, GTF2E1, CNTNAP3, QKI, STRA6, RFLNA, ZFP36L1, ENTPD1, MEX3B, ANXA8, TEF, TEX264, BMAL1, THTPA, CAST, HHIP, RESF1, CFAP36, DCN, ACAN, SH2D5, CPE, NBL1, ZEB2, TCTN1, MMP2, MTCP1, MDH2, AKR1B10, MYOM1, UPP1, FAM228B, USP43, NMRAL1, MICOS10-NBL1, DZIP1, TIAM2, LAMB1, DGCR8, CFAP300, ZNF251, DDR2, PAPSS2, TSLIG3C, GDF11, TTC9C, SRR, ADARB1, CD68, ITGB4, NCAM2, RALB, NTAN1, CEP41, AKR1E2, AKR1C2, CCDC85B, WNK3, ZNF226, SBSPON, ZNF117, PHF21A, CPNE3, EPSTI1, FIBIN, TNC, P2RX6, ADGRL3, DTX2, WARS1, ITGA2, ENPP2, RGS3, MMRN2, LNX2, NUTM2D, JADE3, ZNF446, ZNF254, PPIL6, RBP7, DISC1, TNFSF12, UNC13A, AGTRAP, INPP5A, COL10A1, PCDH1, GAS2L1, LNP1, PLXNA4, SNPH, SLMAP, SEMA6D, HEY1, KCNMA1, EPOR, TRAPPC4, ZNF320, FOS, C3orf18, LAMC2, KSR1, TMEM120A, RAB8B, KLK5, TMEM119, C11orf71, DUSP6, COLGALT2, ABCD4, C3orf52, LNX1, EGR1, PCDHGB6, PHYKPL, SLC25A30, MAGI1, ZNF185, MMP14

Column: BPA-34-e13252-s004.xlsx-Olfactory_neurosphe_AD_vs_HC-Gene_symbol
Genes (221): OR6C75, ZNF277, TNIK, STX11, EPSTI1, FAM53A, CITED4, NT5DC2, ATP6V1G2, ZNF7, ZNF292, SHROOM2, COG4, KRT19, POLR2J3, MBD1, IL11RA, PLPP4, FAM131B, PSG9, ERAP2, LIMCH1, PTGER3, CCN4, ANKRD9, PREB, ZNF503, TNFRSF10A, IQSEC2, CNTNAP3, CDC50B, DNAAF5, SPIN3, SLFN5, MSH5, SLC2A8, TDRKH, B3GALNT2, MFAP5, CABYR, MAP3K11, MAFK, PLA2G6, FLT4, PLPP3, EFCAB6, KALRN, PIGT, MAP2K3, CNKSR2, CCDC7, PRLR, PROSER2, ALDH7A1, SARDH, LUZP2, ME2, SKIL, ZNF655, ZNF675, ZNF780A, ZNF224, SELENOO, LRAT, QRICH2, SIRT5, TSPYL5, TRMT9B, RAD51, YBEY, SPTBN2, PCDH9, KRT23, SERPINF1, RAG1, TAF1D, UNC13A, NEK10, ZNF692, BLOC1S6, PIGN, TOP6BL, TBCK, C2CD2L, PFN4, C1orf159, AKAP10, TRPV2, ZIC1, PTPN3, RNF5, ZBTB35, NUP210L, ANKRD54, SRRT, TMEM132B, TATDN3, ZSCAN23, MOB3B, ZNF461, FAM9C, CCND2, CDK16, LMBR1, ZNF226, TRAPPC12, MPDU1, MMP19, PCNX2, GTPBP1, ZNF557, TLCD5, SERTAD3, LRRC8B, AKAP6, KISS1, ZNF250, RASD2, GCNA, TPTE, CACNA2D3, PIK3R1, NSRP1, ZNF19, PITX1, KRT14, LRRC69, NFATC1, ELP5, ZFAND1, OR10A3, UPK3BL1, H1-10, EPHA4, VDR, ADAM12, ACACA, REC8, HMCES, MAEA, SELENOK, NCOA2, RRAGB, NOMO2, LRG1, LAMA5, MEI1, PACSIN3, SCAMP5, PACSIN2, MYOM1, KLK5, OMA1, ADHFE1, HNRNPUL1, CELF2, TRAPPC4, CNTN1, KIF26B, DHRS7B, MYEF2, ZNF112, MAP3K7CL, RFTN2, HMG20B, SHISAL1, NTRK2, TCN2, PTPRK, FAAH, CRISPLD1, SORBS1, DDIT3, EGLN2, SH3YL1, ARL14EP, CLCA2, ZNF490, TXNL4A, FGGY, MLF1, CDH10, GSTA4, EPOR, ABI3BP, SAMD13, DNM3, GGA2, GLB1, SEMA6D, AGAP1, NPEPPS, JUP, ZNF554, KCNH1, NEK3, METTL15, PHF7, SLAMF8, FBXO10, MROH8, NALF1, PLXNA4, NTRK3, APBA2, FASTKD4, BRSK2, PAIP2B, ARID5A, ZFP2, PARD6A, PIGQ, IL17RE, RAC2, LONRF1, FSTL3, RGPD1, FAM9B, SORCS2, MSL2, ZNF454

Column: BPA-34-e13252-s004.xlsx-Single-cell_OM_ADvsC-Gene
Genes (234): RPS10, RPL3, SNRPG, MRFAP1L1, PTTG1IP, IFT20, FIS1, TGFB1, CD81, TYMS, SQLE, EMP1, SUB1, GNG11, RPS14, YWHAH, CRIM1, FTH1, EDF1, ALCAM, NDUFA13, CCNB1, HNRNPUL1, ELP5, PSMC3IP, COL6A3, CAPN2, CBX3, MAGI1, ACTN4, UBE2C, AP2B1, CCDC85B, MGP, NUPR1, SNRPF, RPS27L, GPI, DPYSL2, CCND1, CAMK2N1, VRK2, TSPO, KRTCAP2, CALD1, MRPL33, COL6A1, IGFBP7, HTRA1, RPL29, CKAP2, SELENOH, TACC3, CDC42, TUBB4B, EIF2B4, MXD4, RHOBTB3, MT-ND4L, EIF4EBP1, STIP1, YME1L1, PHPT1, SFRP1, HSPE1, FOS, LARP7, HES1, MPHOSPH6, MMP14, MCM7, PSMD14, CCN1, BBLN, PSMD2, GPX4, KNOP1, DCN, RRAS, HAS2, UBA1, G0S2, COX7A1, H2AJ, PCSK7, RPL13, TARS1, MFAP2, FXYD5, MYEOV, IFI27, RPSA, VMP1, CCL2, ZYX, CLU, ANPEP, CRABP2, RPS9, CDC20, SLC44A2, RANGAP1, MT-ND2, SERPINE1, TIMP3, TLE4, SELENOM, RBM8A, CTSB, KPNA2, RPS2, LGALS3, H2AZ1, RPS3A, THBS1, PFDN2, FLNB, RPL27A, ARID5B, HNRNPM, DKK1, ELK3, COL8A1, FKBP8, LMO4, CTSK, FOXD1, ISLR, ENO1, PPIA, RPL10, SSB, ARF5, TUBA1B, XRCC6, TFPI2, PTBP1, RGS4, ITGBL1, PHGDH, PDXDC1, TUBA1C, TKT, RHOB, ADAMTS6, RBBP4, HNRNPK, RPL23A, TOMM5, PCDH9, EIF5A, FOSB, TCEAL9, MMP1, RALA, CETN3, STC1, ARHGDIB, MRPL1, PTTG1, AMD1, TSC22D1, TUBB, ALKBH7, PRDX5, EVA1B, MAP1LC3A, LXN, CDH2, COX16, APLP2, BEX1, SCAND1, PFN1, MIF, DYNC1I2, CDK1, NBL1, NCOA7, SAT1, PDLIM2, CXCL12, PXN, RARS1, CCDC80, TRIM28, PGF, TAGLN2, TNC, MT1X, CCN2, TMEM97, HLA-B, GREM1, CFL1, FERMT2, ITM2B, PABPC1, RAB13, FHL1, CSTB, PRRX2, MT2A, PDGFRB, MT-ND3, NAA15, SURF6, RPL30, NUSAP1, ARL6IP1, RPS11, ACTB, ABCF1, LUM, HMGN2, TPT1, SLC20A1, PDLIM4, MGLL, SELENOK, COXFA4L2, MT-ATP8, ZFP36L1, MAP1B, UBXN1, NME3, SVIP, SPOUT1, MT-ND6, HSBP1, FTL, IGFBP2, SFRP2, ELN

Column: BPA-34-e13252-s004.xlsx-Fibro_stromal_OM_ADvsC-Gene
Genes (222): TUBB4B, RPS14, PTTG1IP, BBLN, DHRS3, HES1, MT-ATP8, PHGDH, APLP2, CXCL12, PGF, FLNA, STC1, PDXDC1, CETN3, TUBA1B, IGFBP6, PFDN4, TUBA1C, EVA1B, FMO3, HMGN2, MMP1, MT-ND4L, UBA1, SDF2L1, FN1, SFRP2, MAGED1, CCL2, HNRNPL, SEZ6L2, RHOBTB3, ZYX, EMP1, LARP7, HTRA1, PGAM1, DYNC1I2, RPS3, SFRP1, SELENOM, RPS9, AP2B1, ABCF1, IFITM2, TGFB1, PFDN2, CSTB, S100A4, MT2A, MAGI1, SSPN, IST1, MT-ND2, FKBP8, ITM2B, COL6A3, FSCN1, MYLK, TPM3, VMP1, RPL15, FTL, GPX4, ANXA1, RPL23A, LRPAP1, HLA-B, TMEM97, PTBP1, CDC42, RPL10, HAS2, PCDH9, RPL29, RRAS, IGFBP7, SULF1, TFPI2, KCNMA1, RPS27L, POSTN, RPL30, FLNB, RPL7, CBX3, CCDC80, RPSA, KLF6, TIMP3, ITGBL1, FHL1, TCEA1, CLU, ACTG1, CDH2, RGS4, TAGLN2, TSPO, RBBP4, RPL35A, LXN, PDGFRB, RHOB, TUBB, CCND1, UGP2, EIF5A, TCEAL9, RPS2, SOX4, TGM2, COX16, TPT1, TLE4, MMP14, BEX1, COXFA4L2, MIF, RAB13, FOS, PNRC1, PSMD2, CAPN2, H2AZ1, KRTCAP2, ITGA8, MAP1B, ELP5, COL8A1, CCDC85B, GNG11, MAP1LC3A, PSMD14, MPHOSPH6, SUB1, MT1X, FERMT2, ALCAM, MT-ND3, SLC20A1, SLC44A2, ACTB, PRG4, PFN1, RPS3A, RBM8A, BGN, HSBP1, NACA, EIF2B4, S100A10, PABPC1, DPYSL2, RPS23, MRPL33, HLA-C, GREM1, TOMM5, GPI, MT-ND6, FDPS, MMP3, EDF1, TKT, RARRES1, ACTN4, SERPINE1, ADAMTS1, IGFBP2, PDGFC, MYH9, LUM, TAGLN, MGP, ARF5, DCN, NBL1, UBXN1, IFI27, PRRX2, ZFP36L1, CAMK2N1, RAC1, XRCC6, NDUFA13, TARS1, CTSK, CD81, KRT18, MGLL, TNC, ELN, GABARAP, SELENOK, SOD3, WDR1, RPS11, CTSB, ENO1, RPS7, MRPL1, SPOUT1, PCSK7, LRP1, RPS10, NUPR1, CCN1, RPL3, ID1, COL6A1, SLC38A2, ANKH, H3-3A, LOXL2, CFL1, SMURF2, THBS1, HNRNPM, SURF6, MYL9

Column: BPA-34-e13252-s004.xlsx-GBC_cells_OM_ADvsC-SFRP2
Genes (138): TNC, GPX4, CCL2, UHRF2, PXN, ZFP36L1, MIF, MCM7, PTTG1IP, RBBP4, KNOP1, EIF2B4, RBM8A, RPS9, DPYSL2, LMO4, SUB1, SLC20A1, SMURF2, IER3, PSMD14, PHPT1, ELK3, FERMT2, THY1, IGFBP2, APLP2, CCN2, TUBB, YME1L1, IGFBP6, ACTG2, SVIP, FTL, PTBP1, KRTCAP2, SPOUT1, HES1, RAC1, MPHOSPH6, PPIA, MMP1, MRPL33, SURF6, CETN3, RHOB, CDC42, VMP1, EVA1B, MRPL1, H2AC20, ITGBL1, PSMD2, H1-5, ANPEP, PSMC3IP, SELENOM, CLU, TIMP3, SERPINE1, THBS1, GNG11, CDK1, DYNC1I2, COX16, ELP5, STC1, SELENOK, TACC3, AP2B1, CCDC80, PDXDC1, KRT19, ELN, CCDC85B, NAA15, RPL29, GPI, MT-ND2, HMGN2, SFRP1, ZYX, RAB13, FLNB, HTRA1, RPSA, CSTB, RPS2, TMEM97, HNRNPM, TSPO, HLA-B, TARS1, IFI27, ARF5, HNRNPUL1, LARP7, CTSB, MT-ND6, COL6A3, MGP, RRAS, G0S2, RPL3, FOXD1, EMP1, XRCC6, RPS10, TLE4, RPL23A, MMP14, COL8A1, EIF4EBP1, AMD1, NDUFA13, MT-ATP8, RANGAP1, MT-ND4L, TCEAL9, RPS27L, TSPAN3, TFPI2, HAS2, FKBP8, GREM1, CBX3, PABPC1, PHGDH, MT-ND3, MAGI1, RGS4, FOS, PCSK7, NUPR1, LUM, PRRX2, MT2A, TOMM5

Column: BPA-34-e13252-s004.xlsx-Myofibro_cell_OM_ADvsC-HDLBP
Genes (191): CCDC80, SFRP2, HSP90AB1, TUBB, RPS24, HSPB6, SFRP1, RPL23A, SLC25A5, MDK, UBXN1, GPX4, PFDN5, TCF4, RPL13, MT2A, EEF1D, UBC, RPS27A, RPS2, PRRX2, RPL14, PHPT1, LY6E, HNRNPA2B1, RPL15, RPL34, TLE4, RPL36, PPP1R14B, RPS3, ARF5, PPIA, ACTG1, AURKAIP1, HSP90AA1, RBM8A, RPS14, SLC20A1, GABARAP, HMGN2, DYNC1I2, BUB3, FBN2, CBX3, STAU2, CCDC85B, TUBB4B, MMP1, GUK1, RPL19, COXFA4L2, COPZ2, MIF, YBX1, ACTN1, RPS8, RPS7, RRAS, PPP2CA, NAA15, STK17A, ELN, MDH1, RPS28, ATP5F1D, RPLP1, PDXDC1, MCM7, PDLIM4, RPL35A, ANXA2, MAP1B, TGFB1, RPL26, RPS9, FLNA, ZMAT2, KPNA2, TSPO, RPL29, RPS15, LDHB, ENO1, PPIB, RPLP0, PSMD14, FN1, CCND1, RPL10, ZYX, BGN, ABCF1, HINT1, MMP14, PGF, PABPC1, CTSB, IGFBP2, RPS13, VMP1, IFITM2, CD99, STC1, MYH9, SRSF1, TXNL4A, RPS16, MAT2B, FOXD1, HTRA1, RPL28, CCN1, RPL3, KRTCAP2, RPS3A, ELP5, EVA1B, THBS1, RPL11, PNRC1, HAS2, RGS4, ELOB, RPS23, HLA-B, RACK1, TUBA1B, SSBP1, PRDX5, KNOP1, GPI, ACTB, FTH1, FIS1, RHOB, TPT1, PSMD2, HNRNPL, RAB3B, RPS27L, NACA, CFL1, SERF2, COL6A3, TAGLN2, SERPINE1, RPL30, MMP3, IFI27, RPS12, CALM2, RPSA, ALCAM, XRCC6, MT-ND2, AP2S1, MPHOSPH6, TACC3, SOX9, IFITM3, DYNLL1, TUBA1C, EIF2B4, ZFP36L1, NUPR1, SERTAD4, MT-ND3, HNRNPM, CETN3, RPL12, FTL, TOMM5, AMD1, S100A6, SELENOM, RPS19, SPOUT1, MT-ATP8, ITM2B, UBA52, EIF4EBP1, CDH2, PSMC3IP, SELENOK, RPS10, RPS27, FKBP8, TAGLN, TMSB10, RPS5

Column: BPA-34-e13252-s008.xlsx-AD_REVERSION_list_comparison_r-Item
Genes (436): GTF2H2, F7, MRPL19, NUDCD3, ETS1, NUCB2, ABCC3, ZBTB25, LRRK2, APOBEC3H, TNFRSF1A, PLK2, CASP3, PGBD1, SDHA, MAP2K3, RNF166, DUSP2, RPL22, RPN1, GPR84, PLAT, SMARCAD1, ACY1, KAT5, RIPK2, GOLT1B, TP53, PPFIBP2, RNASET2, DYRK3, CD83, OXCT1, CASC3, ALG9, SOD2, EVL, ZFYVE19, COPB2, DEK, EGR2, ZGPAT, BATF3, F5, EIF2S2, ZNF582, RPS6, UGCG, MLXIP, NUAK1, BRD4, ABCB5, ATP6AP1, GMPS, STAT3, GSS, LSM5, ELAC2, MLLT6, PBXIP1, LGR4, CA2, ESR1, RAB1B, PON2, S100A13, PLSCR3, RPS15A, OTUD7A, ACADSB, PRKCI, FANCA, ZNF384, KLHDC2, ABCC2, TNFAIP1, KEAP1, ZNF331, ASCL4, NCOR2, TLR5, SNX13, MLLT11, XRCC5, MAPK12, HOXA5, VHL, FST, RAD23B, TLE1, HIGD2A, HORMAD2, JUN, MBNL1, NME4, PPP3CA, GNB1, LTA4H, ACSL1, CETN3, GNAI2, HEXIM1, KLHDC9, GTF2A1, CTRB2, RETSAT, TJP1, SMNDC1, RPS5, POLR2F, SORBS3, ACO2, PTPN22, RNF125, PRUNE1, MAST2, CASP14, RBPJ, CTSD, DNAJB1, GPR31, ADO, ERAP2, ACADM, GPR26, EEF1D, MAP3K20, MYCN, GTF2A2, YWHAH, CCNA2, FDX2, HS2ST1, UBAP1, MESP1, C3, PGAM1, PDLIM4, WFDC2, AP2A2, CLK2, MSL3, ADCY5, PSMA5, PNRC1, CRAT, RNGTT, LRRC40, BACE2, IFNAR2, EIF2B3, IL6, KDELR2, ABL2, LHX3, PNP, LSP1, HAX1, CES2, CYP51A1, ABCA5, ARHGEF5, DDX39B, TMCO1, ABCA3, CHEK1, SRSF3, CPD, DNAJB12, RFC1, ZBTB5, SLK, RPS13, ABL1, UBE4A, ALDH7A1, BNIP3, PTPRK, FOLR1, KTN1, ZBTB20, GAMT, ERGIC2, CBFA2T3, TRADD, HSPA14, NRIP3, GABPB1, PAK1, FADS1, SGK1, ZNF517, WDTC1, HDAC4, FABP4, NF2, UBE2E3, AR, ID3, HLA-DQA1, NOTCH1, RAF1, SUPV3L1, ZNF787, ACOT9, C1QTNF6, HDAC6, PSMB2, PPIA, GNA11, DENND1B, GCA, ZNF623, GOLIM4, ALDH9A1, MPHOSPH9, YWHAQ, RET, MFHAS1, CCND2, SRRM1, MSRB2, ADA, PDX1, PPP2R5E, POLR2K, HAVCR1, SOS1, PDCD2, NONO, RPP38, SOX11, SULT1A1, TNIP1, MAP3K7, COL4A2, HOPX, LYPD3, ZNF692, HEBP1, NFKBIA, FKBP4, TLR7, ZNF625, CHD8, BID, CREBL2, PDE4D, OLIG3, CYP20A1, HMOX1, PPOX, AKAP11, GALE, TUBB6, DHCR7, MB, PIM1, TCF3, HYOU1, PRKCQ, IL15RA, NR2F1, CIRBP, SMAD6, POU5F2, MEGF9, HCN3, NT5E, PLAU, ATG12, DYRK1A, LACC1, PSRC1, MINDY1, CDC7, UBR7, MRPS2, DAP, IL10RB, RPS19, GLRX, LAMA3, DPYD, CHKB, PLPP1, EPS8, GM2A, EIF4EBP1, ABCD3, IFNB1, WTAP, NPRL2, TIMM9, HSPA5, PSMB5, FAT1, ISOC1, ZNF134, ERCC1, PSPH, BCL10, TGFBR2, DIPK1A, FBXL20, PSMF1, BCL3, ABCG5, PSMD3, TCIRG1, PRCC, PRKACB, COL4A5, COMT, ENDOG, PAF1, KRT19, ADAM10, GHR, BLVRB, MTFR1, FYN, DDOST, PAX6, PPP3R1, HADH, ARG1, NR2C1, SEC24D, RARB, TFCP2, RPS9, PSMB1, SC5D, PLK4, RPS16, NUP93, MRGPRF, FEZ2, ACLY, CA12, TIMM17B, FHL2, IFRD2, SMAD4, SMARCA2, GAA, FOXP3, GPR141, PPP3CB, CAT, BCL7B, SRSF4, CARD9, MECP2, SH3BP5, GSTP1, FASTKD5, POLR2I, AIMP2, DDR1, RPL7, CDKN2C, PAFAH1B2, RUFY1, TNFSF4, PLK1, CDK11B, FUT2, IL2RA, SP3, NDUFB7, KCNG1, ASH2L, RPIA, BIK, COQ8A, ANG, CTNND1, ZNF385B, HDAC3, HACD1, PSMD8, ILF3, RYBP, STK39, GTPBP8, CIT, SEC16A, RXRA, ACSL4, ALK, MYO10, THAP11, GSTM1, BCL2L2, METRN, TAGAP, PCNA, ADGRA3, STAM2, CTRB1, METAP2, DHRS2, KMT2A, CSRP1, DMAC2L, ARNT, ESRRA, CYTH1, HMGN3, PLAUR, RAD9A, PHF21B, ZNF543, SDHC, ZNF449, NSD2, GALNT1, SLC25A10, OVOL2, ZSCAN1, SLC35A3, INPPL1, LRSAM1, FANCL, HSPB1, ERAP1, PHTF2, PHGDH, RAD1, SLC9A1, HNF4G, DHX8, BLMH, AKAP8L
